Paper: PMC5090865 (part 3 of 3)
Source: Rummagene, which extracts columns of genes from supplementary tables. Genes are given as human symbols even where the study used another organism, and not in the table's order.

Column: srep36325-s2.xls-table_s1-Unnamed_51
Caption: Supplementary Dataset 1
Genes (61): CCR3 KCNE2 REN INSR AKT1 ADORA1 G6PD HSPA4 NR4A1 SCN4B ALPL SLC12A3 PDK3 ADAM17 APP SCN9A RYR1 KCNJ10 CYP3A4 FOS PFKP ABCB1 MCL1 DBH PTGS2 BCHE SERPINE1 EDNRA PRL KCNJ11 KCNE1 NPEPPS MPO CHRNA4 NPY TNFRSF10A KCNJ3 CALM2 LCK TXN MAPK14 COMT KCNA5 PPIB KCNH2 HTR2C KCNQ3 MTHFR CA3 SCN2B LEP ICAM1 AGTR1 AGT NOS3 ESR1 ITGB7 CXCL8 PPARA CASP3 GRIK1
